Paper: PMC12703482
Gene lists read by software from the paper's tables and supplementary files (Rummagene). Names were converted to human gene symbols, whatever the organism studied; row order is not kept.

Column: AMS-21-5-213605-s2.xlsx-Supplementary_Table_SVIII-SMR_results_of_expression_levels_of_VDR_target_genes_in_breast_tissue_and_risk_of_breast_cancer
Genes (35): ACVRL1, ALOX5, ARMH4, B3GNT8, CENPV, CRISPLD2, CTSO, CYTH4, DENND6B, DNAH10, FBXO41, FGD3, FUCA1, GM2A, IRF5, LGALS9, LRRC25, LTB4R, NINJ1, NMUR1, NT5DC3, OCEL1, PDCD1LG2, PDGFRL, PDLIM4, PTAFR, SCARB1, SEL1L3, SEMA4D, SFXN3, SRA1, STEAP3, TDRD10, TMCO6, ZNF589

Column: AMS-21-5-213605-s2.xlsx-Supplementary_Table_SIX-SMR_results_of_expression_levels_of_VDR_target_genes_in_sun-exposed_skin_and_risk_of_melanoma
Genes (41): APCDD1, ARMH4, BTNL9, CLPTM1L, CRISPLD2, CYP19A1, DNAH10, FRAT1, FUCA1, FXYD6, GM2A, HACE1, IRF5, ITGAM, ITSN1, LRP12, LTB4R, MAPK13, NCF4, NMUR1, NOD2, NPTX1, OCEL1, PDCD1LG2, PDGFA, PDGFRL, PDLIM4, PDZD7, SEL1L3, SFXN3, SLC37A2, SRA1, ST8SIA4, STEAP3, SYK, TDRD3, TMEM86A, TRIM38, WDR55, ZDHHC18, ZNF589

Column: AMS-21-5-213605-s2.xlsx-Supplementary_Table_SX-SMR_results_of_expression_levels_of_VDR_target_genes_in_non_sun-exposed_skin_and_risk_of_melanoma
Genes (33): APCDD1, ARMH4, BTNL9, CLPTM1L, CRISPLD2, DNAH10, FGD3, FRAT1, FXYD6, GM2A, GMPR, HACE1, IRF5, ITGAM, ITSN1, LAMB3, MAPK13, NMUR1, NOD2, NPTX1, PDCD1LG2, PDGFA, PDLIM4, PDZD7, SEL1L3, SFXN3, SRA1, STEAP3, SYK, TDRD3, TMEM86A, WDR55, ZNF589

Column: AMS-21-5-213605-s2.xlsx-Supplementary_Table_SXI-SMR_results_of_expression_levels_of_VDR_target_genes_in_liver_and_risk_of_hepatocellular_carcinoma
Genes (13): CLGN, IRF5, LRG1, LRRC8A, LTB4R, NOD2, NT5DC3, OCEL1, SEL1L3, TBC1D2, TDRD10, WDR55, ZNF589

Column: AMS-21-5-213605-s2.xlsx-Supplementary_Table_SXII-SMR_results_of_expression_levels_of_VDR_target_genes_in_prostate_and_risk_of_prostate_cancer
Genes (10): CENPV, CHST3, DNAH10, NMUR1, ORM1, OTOF, PDCD1LG2, SRA1, TMCO6, ZNF589

Column: AMS-21-5-213605-s2.xlsx-Supplementary_Table_SXIII-SMR_results_of_expression_levels_of_VDR_target_genes_in_peripheral_blood_and_risk_of_breast_cancer; AMS-21-5-213605-s2.xlsx-Supplementary_Table_SXIII-Unnamed_1
Genes (158): ABCB4, ACSL1, ACVR1B, ACVRL1, ADAM28, ADAMTS10, AIG1, ALOX5, APCDD1, AQP9, ARHGEF2, ASAP2, AXIN2, B3GNT8, BCL6, BGLAP, BTNL9, CCR1, CCRL2, CD14, CD1D, CD274, CD300LF, CD93, CENPV, CLMN, CLPTM1L, CRISPLD2, CRYZL1, CTSO, CTSZ, CXCL10, CYP24A1, CYTH4, DENND6B, DNASE2, DPF3, DUSP10, EFNB2, ELAPOR1, ELL2, ENTPD7, FAM43A, FANCE, FBP1, FBXO41, FGD3, FRAT1, FUCA1, FXYD6, G0S2, GADD45B, GLIPR1, GM2A, GMPR, GPT2, GRK5, HACE1, HBEGF, HTT, ICAM1, IGFBP7, INSR, IRF5, IRS1, ITGAM, ITGB5, ITSN1, JAG1, KCNJ2, KCTD12, LAMB3, LCP2, LFNG, LGALS9, LILRB4, LRG1, LRP12, LRRC25, LRRC8A, LTB4R, MAPK13, MINAR1, NAV3, NCF1, NCF4, NFE2, NINJ1, NMUR1, NOD2, NPTX1, NR1I2, NT5DC3, ORM1, OTOF, PDCD1LG2, PDGFA, PDZD7, PFKFB4, PKD2, PKP2, PLEKHO1, PRICKLE1, PRKCH, PRKCQ, PTAFR, PTPN2, RAB11FIP1, RAB20, RAB37, RAB3D, RASSF2, RHOBTB3, RHOH, RPRD2, SCARB1, SDS, SECTM1, SEL1L3, SEMA4D, SEMA6B, SERINC2, SFXN3, SHE, SLC35A4, SLC37A2, SP100, SPP1, SRA1, SSH1, ST3GAL1, ST8SIA4, STEAP3, SYK, SYT3, TBC1D2, TDRD3, TESPA1, THBD, THEMIS2, TMCO6, TMEM156, TMEM86A, TRAF5, TRAK1, TREM1, TRPV6, TSPAN18, TUBB4A, VAV1, VPS37B, WDR55, WLS, XKR8, ZDHHC18, ZNF33A, ZNF44, ZNF589

Column: AMS-21-5-213605-s2.xlsx-Supplementary_Table_SXIV-SMR_results_of_expression_levels_of_VDR_target_genes_in_peripheral_blood_and_risk_of_melanoma; AMS-21-5-213605-s2.xlsx-Supplementary_Table_SXIV-Unnamed_1
Genes (137): ABCB4, ABCD2, ACSL1, ACVR1B, ACVRL1, ADAM28, AIG1, ALOX5, APCDD1, AQP9, AXIN2, B3GNT8, BCL6, BGLAP, BTNL9, CCRL2, CD14, CD1D, CD274, CD300LF, CENPV, CLMN, CLPTM1L, CRISPLD2, CTSO, CTSZ, CXCL10, CYP24A1, CYP26B1, DENND6B, DNASE2, DUSP10, EFNB2, ELAPOR1, ELL2, FAM43A, FANCE, FBP1, FBXO41, FGD3, FRAT1, FUCA1, FXYD6, G0S2, GLIPR1, GM2A, GRK5, HACE1, HBEGF, HTT, ICAM1, IGFBP7, INSR, IRF5, IRS1, ITGAM, ITGB5, ITSN1, JAG1, KCNJ2, KCTD12, LAMB3, LCP2, LFNG, LGALS9, LILRB4, LRP12, LRRC8A, LTB4R, MAPK13, NAV3, NCF1, NFE2, NFKBIA, NINJ1, NMUR1, NOD2, NPTX1, NRIP1, NT5DC3, OCEL1, ORM1, OTOF, PDCD1LG2, PDGFA, PDZD7, PFKFB4, PKD2, PKP2, PRICKLE1, RAB20, RAB37, RAB3D, RASSF2, RHOBTB3, RHOH, SCARB1, SECTM1, SEL1L3, SEMA4D, SEMA6B, SFXN3, SHE, SLC35A4, SLC37A2, SP100, SPP1, SRA1, ST3GAL1, ST8SIA4, STEAP3, SYK, SYT3, TBC1D2, TDRD3, TESPA1, THBD, THEMIS2, TMCO6, TMEM156, TMEM86A, TPP2, TRAF3IP3, TRAF5, TRAK1, TREM1, TRIM38, TRPS1, TRPV6, TSPAN18, TUBB4A, VPS37B, WDR55, WLS, XKR8, ZDHHC18, ZNF589

Column: AMS-21-5-213605-s2.xlsx-Supplementary_Table_SXV-SMR_results_of_expression_levels_of_VDR_target_genes_in_peripheral_blood_and_risk_of_hepatocellular_carcinoma; AMS-21-5-213605-s2.xlsx-Supplementary_Table_SXV-Unnamed_1
Genes (158): ABCB4, ABCD2, ACSL1, ACVR1B, ACVRL1, ADAM28, AIG1, ALOX5, APCDD1, AQP9, ARHGEF2, ASAP2, AXIN2, B3GNT8, BCL6, BGLAP, BTNL9, CCR1, CCRL2, CD14, CD1D, CD274, CD300LF, CD93, CFLAR, CLMN, CLPTM1L, CRISPLD2, CRYZL1, CTSO, CTSZ, CXCL10, CYP24A1, CYP26B1, CYTH4, DENND6B, DPF3, DUSP10, EFNB2, ELAPOR1, ELL2, ENTPD7, FAM43A, FANCE, FBP1, FBXO41, FGD3, FOS, FRAT1, FXYD6, G0S2, GADD45B, GLIPR1, GM2A, GMPR, GPT2, GRK5, HACE1, HBEGF, ICAM1, IGFBP7, INSR, IRF5, IRS1, ITGAM, ITGB5, ITSN1, JAG1, KCNJ2, KCTD12, LAMB3, LCP2, LFNG, LGALS9, LRG1, LRP12, LRRC25, LRRC8A, LTB4R, MAPK13, MINAR1, NCF4, NFE2, NFKBIA, NINJ1, NMUR1, NOD2, NPTX1, NR1I2, NRIP1, NT5DC3, OCEL1, ORM1, OTOF, PDCD1LG2, PDGFA, PDZD7, PFKFB4, PKD2, PKP2, PLEKHO1, PRICKLE1, PRKCH, PRKCQ, PTAFR, PTPN2, RAB11FIP1, RAB20, RAB37, RAB3D, RASSF2, RHOBTB3, RHOH, RPRD2, SCARB1, SECTM1, SEL1L3, SEMA6B, SERINC2, SFXN3, SHE, SLC35A4, SLC37A2, SMPDL3A, SP100, SPP1, SRA1, SSH1, ST3GAL1, ST8SIA4, STEAP3, SYK, SYT3, TBC1D2, TDRD3, TESPA1, THBD, THEMIS2, TMCO6, TMEM156, TMEM86A, TRAF3IP3, TRAF5, TREM1, TRIM38, TRPS1, TRPV6, TSPAN18, TUBB4A, VAV1, VPS37B, WDR55, WLS, XKR8, ZDHHC18, ZNF33A, ZNF44, ZNF589

Column: AMS-21-5-213605-s2.xlsx-Supplementary_Table_SXVI-SMR_results_of_expression_levels_of_VDR_target_genes_in_peripheral_blood_and_risk_of_prostate_cancer; AMS-21-5-213605-s2.xlsx-Supplementary_Table_SXVI-Unnamed_1
Genes (149): ABCB4, ABCD2, ACSL1, ACVR1B, ACVRL1, ADAM28, ADAMTS10, AIG1, APCDD1, AQP9, ARHGEF2, AXIN2, BCL6, BGLAP, CCR1, CCRL2, CD14, CD1D, CD274, CD300LF, CD93, CENPV, CLMN, CRISPLD2, CRYZL1, CTSO, CTSZ, CXCL10, CYP24A1, CYP26B1, CYTH4, DENND6B, DNASE2, DPF3, EFNB2, ELAPOR1, ELL2, ENTPD7, FANCE, FBP1, FBXO41, FGD3, FOS, FRAT1, FXYD6, G0S2, GADD45B, GLIPR1, GM2A, GMPR, GPT2, GRK5, HACE1, HBEGF, HTT, ICAM1, IGFBP7, INSR, IRF5, IRS1, ITGAM, ITGB5, JAG1, KCNJ2, KCTD12, LAMB3, LCP2, LFNG, LGALS9, LILRB4, LRP12, LRRC25, LRRC8A, LTB4R, MAPK13, MINAR1, NAV3, NCF1, NCF4, NFE2, NFKBIA, NOD2, NPTX1, NR1I2, NRIP1, NT5DC3, OCEL1, ORM1, OTOF, PDCD1LG2, PDGFA, PDZD7, PFKFB4, PKD2, PKP2, PRICKLE1, PRKCH, PRKCQ, PTAFR, PTPN2, RAB20, RAB37, RAB3D, RASSF2, RHOBTB3, RHOH, SCARB1, SDS, SECTM1, SEL1L3, SEMA4D, SERINC2, SFXN3, SLC35A4, SLC37A2, SMPDL3A, SP100, SPP1, SRA1, SSH1, ST3GAL1, ST8SIA4, STEAP3, SYK, SYT3, TBC1D2, TDRD3, TESPA1, THBD, THEMIS2, TMCO6, TMEM156, TMEM86A, TPP2, TRAF3IP3, TRAF5, TRAK1, TREM1, TRPV6, TSPAN18, TUBB4A, VAV1, VPS37B, WDR55, WLS, ZDHHC18, ZNF33A, ZNF44, ZNF589

Column: AMS-21-5-213605-s2.xlsx-Supplementary_Table_SXVII-SMR_results_of_expression_levels_of_VDR_target_genes_in_peripheral_blood_and_risk_of_sarcoma; AMS-21-5-213605-s2.xlsx-Supplementary_Table_SXVII-Unnamed_1
Genes (166): ABCB4, ABCD2, ACSL1, ACVR1B, ACVRL1, ADAM28, ADAMTS10, AIG1, ALOX5, APCDD1, AQP9, ARHGEF2, ASAP2, AXIN2, B3GNT8, BCL6, BGLAP, BTNL9, CCR1, CCRL2, CD14, CD1D, CD274, CD300LF, CD93, CENPV, CFLAR, CLMN, CLPTM1L, CRISPLD2, CRYZL1, CTSZ, CXCL10, CYP24A1, CYP26B1, CYTH4, DENND6B, DNASE2, DPF3, DUSP10, ELAPOR1, ELL2, ENTPD7, FAM43A, FANCE, FBP1, FBXO41, FGD3, FOS, FRAT1, FUCA1, FXYD6, G0S2, GADD45B, GLIPR1, GM2A, GMPR, GPT2, GRK5, HACE1, HBEGF, HTT, ICAM1, IGFBP7, INSR, IRS1, ITGAM, ITGB5, ITSN1, JAG1, KCNJ2, KCTD12, LAMB3, LCP2, LFNG, LGALS9, LILRB4, LRG1, LRP12, LRRC25, LRRC8A, LTB4R, MAPK13, MINAR1, NCF1, NCF4, NFE2, NFKBIA, NINJ1, NMUR1, NOD2, NPTX1, NR1I2, NRIP1, NT5DC3, OCEL1, ORM1, OTOF, PDCD1LG2, PDGFA, PDZD7, PFKFB4, PKD2, PKP2, PLEKHO1, PRICKLE1, PRKCH, PRKCQ, PTAFR, PTPN2, RAB11FIP1, RAB20, RAB37, RAB3D, RASSF2, RHOBTB3, RHOH, RPRD2, SCARB1, SDS, SECTM1, SEL1L3, SEMA4D, SEMA6B, SERINC2, SFXN3, SHE, SLC35A4, SLC37A2, SMPDL3A, SP100, SPP1, SRA1, SSH1, ST3GAL1, ST8SIA4, STEAP3, SYK, SYT3, TBC1D2, TDRD3, TESPA1, THBD, THEMIS2, TMCO6, TMEM156, TMEM86A, TPP2, TRAF3IP3, TRAF5, TRAK1, TREM1, TRIM38, TRPS1, TRPV6, TSPAN18, TUBB4A, VAV1, VPS37B, WDR55, WLS, XKR8, ZDHHC18, ZNF33A, ZNF44, ZNF589
